Source: Rummagene, which extracts columns of genes from supplementary tables. Genes are given as human symbols even where the study used another organism, and not in the table's order.

Genes (30): ARL11, C17orf100, CPT1A, CUL4A, DDO, HDAC4, HIVEP3, HLA-DQA1, HLA-DQB1, HLA-DRB1, IGHMBP2, ILF3, KCNK15, LHX6, MRPL21, MYH15, PCID2, PHGDH, PML, PROZ, QTRT1, RBPJ, RIMS4, RNF213, SLC44A2, STOML1, TBCA, TJP3, TMEM266, UBR4
Column: 13072_2017_144_MOESM19_ESM.xlsx-Table-GENCODE_name
Caption: to ~116 kb from it, and mainly in intronic or intergenic regions (Additional file **19**)  Additional file 19. HaploReg annotations of the 30 lead-SNP and SNPs in the corresponding haplotype blocks. Haplotype block: SNPs in high linkage disequilibrium, r 2 > 0.8. SNP positions were converted to hg19 coordinates

Genes (34): ARL11, C17orf100, CCN5, CPT1A, CUL4A, DDO, EMC1, GPRC5D, HDAC4, HIVEP3, HLA-DQA1, HLA-DQB1, HLA-DRB1, IGHMBP2, ILF3, KCNK15, LHX6, MRPL21, MYH15, PCID2, PHGDH, PML, PROZ, QTRT1, RBPJ, RIMS4, RNF213, SLC44A2, STOML1, TBCA, TJP3, TMEM266, UBR4, ZNF697
Column: 13072_2017_144_MOESM19_ESM.xlsx-Table-RefSeq_name

Paper: PMC5530492
